Paper: PMC10625669
Gene lists read by software from the paper's tables and supplementary files (Rummagene). Names were converted to human gene symbols, whatever the organism studied; row order is not kept.

Column: jamaoncol-e235586-s001.pdf-1-Unnamed_0
Genes (18): APC, ATM, BRCA1, BRCA2, BRIP1, CDH1, CHEK2, MLH1, MSH2, MSH6, MUTYH, NF1, PALB2, PMS2, PTEN, RAD51C, RAD51D, TP53
